Paper: PMC11733264
Gene lists read by software from the paper's tables and supplementary files (Rummagene). Names were converted to human gene symbols, whatever the organism studied; row order is not kept.

Column: 41598_2024_Article_84484.nxml-Table_1-Eigengenes; 41598_2024_84484_MOESM1_ESM.docx-2-
Genes (11): BEST3, BRD10, CPNE5, DNAJC17, GHRHR, KCNB1, OPRD1, PCDHGB6, RTCB, UBAC1, XPOT

Column: 41598_2024_Article_84484.nxml-Table_1-Top_KEGG_2021_Pathway_for_HUB_genes
Genes (10): CRAT, CTNND1, FMR1, IGF2BP3, JAKMIP1, PCDHGA10, SLC16A2, SLC38A11, UBE2W, ZBTB2

Column: 41598_2024_Article_84484.nxml-Table_1-Top_KEGG_2021_Pathway_for_all_genes_in_module
Genes (11): MAP3K12, MME, NUDT3, OAS3, PCDHGA9, PFN2, PLD1, RBFOX2, RCC1, SBF2, STXBP4

Column: 41598_2024_Article_84484.nxml-Table_2-Eigengenes; 41598_2024_84484_MOESM1_ESM.docx-4-
Genes (26): AAMDC, ALMS1, ANAPC4, ARID4A, C6orf118, CENPI, CRAT, CROT, DEK, DNMT3A, DPCD, IL12RB1, JAKMIP1, LMBR1, LZIC, MAF, NREP, OPRD1, PELI1, PPP1R1C, PRKACB, RABEPK, SHISA5, ULK2, WAS, ZNG1B

Column: 41598_2024_Article_84484.nxml-Table_2-Top_KEGG_2021_Pathway_for_Top_10_HUB_genes
Genes (24): AGRN, ANKRD13A, CCM2, CFHR3, CSMD2, CWF19L2, DET1, GFRAL, GPR141, HBG2, HELB, HMGXB4, LRSAM1, MACO1, MAP3K12, NPFFR2, OGFOD1, RACK1, RYR2, SCGN, SLC6A9, TEC, ZBTB2, ZER1

Column: 41598_2024_Article_84484.nxml-Table_2-Top_KEGG_2021_Pathway_for_All_Genes_in_Module
Genes (25): ARIH2, AUH, CHRNA1, DSTYK, ELMOD3, EVC, GLDN, GRAMD1C, HBE1, KCNB1, KCND3, KIF18A, LGMN, MARK1, PANK3, PDE6A, PRELID3A, RASIP1, RTCB, SCUBE1, SPG11, STPG2, TMEM161B, TRIM72, VWA5B2

Column: 41598_2024_Article_84484.nxml-Table_3-Eigengenes; 41598_2024_84484_MOESM1_ESM.docx-3-; 41598_2024_84484_MOESM1_ESM.docx-6-Unnamed_1; 41598_2024_84484_MOESM1_ESM.docx-7-Unnamed_1
Genes (20): BEST3, CFAP100, CHRNA7, DPPA2, FAM151B, FASN, GLIPR1, HEPH, NLRP11, PANK3, PDE6D, PPP1R13B, RAB8B, SCN5A, SHC3, TBX5, UBE2W, USP14, UVSSA, ZC4H2

Column: 41598_2024_Article_84484.nxml-Table_3-Top_KEGG_2021_Pathway_for_Top_10_HUB_genes
Genes (22): ATP1B1, CENPN, CLUH, DNAJB14, EEA1, GHRHR, HMG20B, HSPA9, KLHL21, NECTIN3, OAS3, PANK2, PSEN1, PUDP, SCN2B, SLC16A2, SMAD4, TBX18, TTC7B, UBXN8, UGGT1, ZNF143

Column: 41598_2024_Article_84484.nxml-Table_3-Top_KEGG_2021_Pathway_for_All_Genes_in_Module
Genes (22): ADCY7, C1orf198, CAMK1D, CERKL, COPZ1, CTNND1, EIF4G1, FIGNL1, GRID2, IARS2, ITPKB, LARP4, NRCAM, PNPLA7, POM121C, PPP1R9A, RAD23B, ST8SIA1, TMPRSS6, TNFAIP2, ZNF280C, ZNF565

Column: 41598_2024_84484_MOESM1_ESM.docx-5-
Genes (20): ATRX, BEND7, DCAF12, FYCO1, GMEB2, GRM3, IGLON5, KLHL14, MAP3K12, MAPK4, MASTL, NRIP3, PER2, PPP1R37, PRKCE, SCN3A, SLC25A36, STYX, TTLL2, UCHL5
